Paper: PMC12490209
Gene lists read by software from the paper's tables and supplementary files (Rummagene). Names were converted to human gene symbols, whatever the organism studied; row order is not kept.

Column: mmc1.pdf-0-Unnamed_2; mmc1.pdf-0-Unnamed_5; mmc2.pdf-21-Unnamed_2; mmc2.pdf-21-Unnamed_5
Genes (24): CCL2 CX3CL1 CXCL8 ESM1 ETS1 F3 FN1 HMOX1 IL1A IL6 JUN MCAM MMP14 NOTCH3 PLAU PTX3 SERPINE1 THBS1 TNFAIP3 VEGFA VEGFB VEGFC XBP1 ZC3H12A
